Gene lists read by software from the paper's tables and supplementary files (Rummagene). Names were converted to human gene symbols, whatever the organism studied; row order is not kept.

Genes (6): ACAN COL3A1 IL10 PRKAR2B TIMP4 TNFAIP6
Column: main.nxml-Table_3-Downregulated_marker_in_high_CC

Paper: PMC12146490
